Paper: PMC7758947
Source: Rummagene, which extracts columns of genes from supplementary tables. Genes are given as human symbols even where the study used another organism, and not in the table's order.

Column: ao0c04588.nxml--formulations
Caption: The same medium was used to screen the developed SDtelmi formulations prepared as per **Table 4**  Compositions of the Solid DispersionF1F2F3F4F5F6F7F8F9F10F11F12F13
Genes (10): F8 F11 F10 F12 F3 F2 F5 ATP5PF F9 F7
